Paper: PMC10065821
Gene lists read by software from the paper's tables and supplementary files (Rummagene). Names were converted to human gene symbols, whatever the organism studied; row order is not kept.

Column: tp-107-994-s001.xlsx-1_Not_treated_with_Eculizumab-Affected_gene
Genes (6): C3, CD46, CFB, CFH, CFHR1, CFI

Column: tp-107-994-s001.xlsx-2_Prophylactic_Eculizumab-Affected_gene
Genes (5): C3, CFB, CFH, CFHR1, CFI
